Gene lists read by software from the paper's tables and supplementary files (Rummagene). Names were converted to human gene symbols, whatever the organism studied; row order is not kept.

Genes (5): CDH23, FASTKD2, MT-CYB, PHKA2, SLC17A5
Column: main.nxml--Gene
Caption: SNHL, exome reanalysis was ordered and reported heterozygous VUSs in CDH23, FASTKD2 and SLC17A5 (**Table 1**)  Nuclear and mitochondrial variants detected through whole exome sequencingPHKA2CDH23FASTKD2SLC17A5MT-CYB

Paper: PMC8261893
